Source: Rummagene, which extracts columns of genes from supplementary tables. Genes are given as human symbols even where the study used another organism, and not in the table's order.

Genes (20): POLR2A PPARA TRIM27 UBTF WWTR1 STAT3 FOXK1 MXI1 U2AF1 RCOR3 YAF2 SNAPC3 ZNF585B TRIM28 ALYREF EZH2 DNMT3B SMAD2 GATA4 TEAD4
Column: supplementary_notes_bbaf232.pdf-1-Target_gene

Genes (21): NOB1 TFDP1 OTX2 U2AF1 ZNF585B FTSJ3 KLF5 KAT6A TFAP2A SNAPC3 ADSS2 CTNNB1 EPHA2 ZBTB38 PPIC TEAD4 HELZ SNUPN E2F4 SNAI2 PPARA
Column: supplementary_notes_bbaf232.pdf-1-Target_gene_of

Genes (21): MRPS30 ARID3B NBPF14 TP53 PBX1 TCOF1 MND1 RBM14 SPRY2 FOXH1 EHMT2 SUPT7L DNMT1 DNMT3B MXI1 TFAP2A ZNF585B NAT10 NANOG FOXN3 JUND
Column: supplementary_notes_bbaf232.pdf-1-Target_gene_of_1

Paper: PMC12104625
